Gene lists read by software from the paper's tables and supplementary files (Rummagene). Names were converted to human gene symbols, whatever the organism studied; row order is not kept.

Genes (1772): AAK1 ABCA7 ABHD14A ABHD17A ABHD2 ABHD5 ACAA1 ACAA2 ACAP2 ACOT9 ACP1 ACSL1 ACSL4 ACTB ACTG1 ACTN1 ACTR2 ACTR6 ADA2 ADAM17 ADAP2 ADAR ADGRE2 ADGRG1 ADISSP ADM ADRB2 AFF1 AFTPH AGAP1 AGO2 AGO4 AGPAT4 AHI1 AHR AHSA1 AIF1 AKAP13 AKIRIN2 AKNA AKR1C3 AKT3 ALDH2 ALDH3B1 ALOX5 ALPK1 AMD1 AMPD2 ANAPC16 ANKFY1 ANKRD36C ANKRD37 ANP32A ANPEP ANXA1 ANXA11 ANXA2 ANXA2R ANXA5 ANXA6 AP1S2 AP2B1 AP2S1 AP5B1 APAF1 APC APLP2 APMAP APOBEC3A APOBEC3G APOBR APP APRT AQP3 AQP9 ARAP1 ARAP2 ARF6 ARHGAP27 ARHGDIB ARHGEF2 ARHGEF40 ARID3A ARID5B ARIH2 ARL4A ARL4C ARL5B ARL6IP1 ARL6IP5 ARL8B ARPC1B ARPC5 ARPC5L ARPP19 ARRB2 ASAH1 ASAP1 ASCC3 ASCL2 ASGR1 ASTE1 ATF3 ATF4 ATF6 ATG16L2 ATG3 ATG7 ATM ATMIN ATOSB ATP11A ATP13A3 ATP2B1 ATP2B4 ATP5IF1 ATP5ME ATP5MK ATP6AP1 ATP6V0A1 ATP6V0B ATP6V0C ATP6V0D1 ATP6V1A ATP6V1B2 ATP6V1F ATP8A1 AUTS2 AZI2 AZIN1 B2M B3GAT1 B3GNT2 B4GALT4 B4GALT5 BACH1 BASP1 BATF BAZ1A BAZ2B BBLN BBX BCL11A BCL11B BCL2A1 BCL3 BCL6 BCL7C BCL9L BDP1 BEST1 BHLHE40 BID BIN2 BLOC1S4 BLVRA BLVRB BMP2K BNIP3L BOD1L1 BOLA3 BRD4 BRD7 BRI3 BST1 BTF3 BTG1 BTK BTN3A2 BTN3A3 BUB3 BUD31 BZW1 C11orf58 C12orf57 C12orf75 C16orf54 C19orf38 C1orf162 C1orf21 C1orf56 C21orf91 C3AR1 C5AR1 C9orf72 C9orf78 CA5B CACUL1 CACYBP CALHM6 CALM1 CALM3 CALR CAMK1 CAMK2N1 CAMK4 CAMKK2 CAMLG CAP1 CAPG CAPZA2 CARD16 CARD8 CARS2 CASP1 CASP4 CBFA2T3 CBL CBLB CCDC107 CCDC12 CCDC14 CCDC28A CCDC59 CCDC85B CCDC88A CCDC88B CCDC88C CCL20 CCL3 CCL3L1 CCL4L2 CCL5 CCND2 CCND3 CCNG2 CCNH CCNI CCNL1 CCR1 CCR7 CCRL2 CCSER2 CCT4 CD14 CD163 CD2 CD226 CD247 CD27 CD28 CD300E CD300LF CD302 CD320 CD33 CD36 CD3D CD3E CD3G CD4 CD44 CD47 CD5 CD52 CD55 CD6 CD63 CD68 CD69 CD74 CD79B CD81 CD82 CD83 CD84 CD86 CD8A CD8B CD93 CD96 CD99 CDA CDC25B CDC37 CDC42EP2 CDC42EP3 CDC42SE2 CDK2AP2 CDKN1A CDKN1B CDKN1C CEBPB CEBPD CEBPZ CELF1 CEMIP2 CENPC CEP170 CEP63 CEP78 CERT1 CES1 CFAP20 CFAP97 CFD CFL1 CFP CGGBP1 CHCHD7 CHD2 CHMP4B CHMP5 CHP1 CHST12 CHST15 CHST2 CIB1 CIITA CIMAP1B CIRBP CKAP4 CLEC12A CLEC2B CLEC2D CLEC4A CLEC4E CLEC7A CLIC3 CLIC4 CLIP1 CMC1 CMC2 CMIP CMPK1 CMPK2 CMTM6 CNNM3 CNOT6L CNPY3 COLGALT1 COMMD6 COP1 COPS9 CORO1C COTL1 COX6C COXFA4 COXFA4L3 CPEB4 CPPED1 CPVL CR1 CRBN CREB5 CREBZF CREG1 CREM CRIP1 CRK CRNKL1 CRTAP CSF1R CSF2RA CSF2RB CSF3R CSGALNACT2 CSNK1A1 CSRNP1 CST3 CST7 CSTA CSTB CTBS CTNNA1 CTNNB1 CTSA CTSB CTSD CTSH CTSL CTSS CTSW CTSZ CUX1 CXCL16 CXCL2 CXCL3 CXCL8 CXCR2 CXCR3 CXCR4 CYB5D1 CYB5R4 CYBB CYP1B1 CYRIA CYSLTR1 CYSTM1 DAPK1 DAPP1 DAZAP2 DBF4 DBI DBNL DCTN3 DDHD1 DDIT4 DDOST DDX18 DDX21 DDX24 DDX6 DDX60L DENND1A DENND3 DENND5A DERL1 DGKZ DHRS7 DICER1 DIP2A DIP2B DISC1 DMXL2 DNAAF1 DNAJA1 DNAJB1 DNAJB14 DNAJB6 DNAJB9 DNAJC1 DNAJC13 DNAJC19 DNAJC21 DNAJC8 DNM2 DOCK2 DOCK5 DOCK8 DOK2 DOK3 DOT1L DPEP2 DPM3 DPYD DPYSL2 DRAM1 DSE DSTN DTD1 DUSP1 DUSP2 DUSP22 DUSP3 DUSP6 DUSP8 DYNLL1 DYRK1A DYRK2 DYSF EAPP EBP ECE1 EDEM1 EDF1 EFHD2 EGR1 EGR3 EHBP1L1 EID1 EIF1AX EIF2AK2 EIF2S3 EIF3E EIF5 EIF5B ELOC ELP6 EMB EMC4 EMC7 EMILIN2 ENC1 ENTPD1 EOMES EP300 EPB41L3 EPN1 EPSTI1 EREG ERGIC1 ERLEC1 ERO1B ETF1 ETS1 ETS2 ETV6 EVI2A EVI2B EVI5 EVL EZR F2R FAM120A FAM133B FAM177A1 FAM43A FAM53C FAM91A1 FAR1 FASLG FAU FBRS FBXL5 FBXO32 FCER1G FCGR1A FCGR2A FCGR3A FCGR3B FCGRT FCMR FCN1 FCRL6 FES FFAR2 FGD2 FGD4 FGFBP2 FGL2 FGR FIS1 FKBP11 FKBP15 FKBP1A FMNL1 FNBP4 FNDC3B FNIP2 FOLR3 FOS FOSB FOXO3 FOXP1 FPR1 FPR2 FRAT2 FRY FTH1 FTL FXR1 FXYD1 FYB1 FYN G0S2 G3BP2 GAB2 GABARAP GABARAPL1 GADD45A GAPT GAS7 GASK1B GATA3 GBP1 GBP2 GCA GCHFR GCLM GDI2 GGA3 GHITM GK GK5 GLCCI1 GLMN GLOD4 GLRX3 GLRX5 GLT1D1 GLUL GMIP GNAQ GNB2 GNB4 GNG10 GNG2 GNLY GNPTAB GNS GOLGA4 GON4L GPBAR1 GPCPD1 GPR155 GPR174 GPR183 GPR65 GPR84 GPS2 GRAMD1A GRB2 GRINA GRK2 GRK3 GRK6 GRN GSN GSPT1 GSTO1 GTF2B GTF2I GTF3A GTF3C1 GTPBP2 GUK1 GXYLT1 GZMA GZMB GZMH GZMM H1-2 H1-3 H1-4 H2AC20 H2AC6 H2AZ1 H2AZ2 H3-3A H4C3 HCAR2 HCAR3 HCK HCST HDAC7 HDAC9 HDDC2 HECA HELZ2 HENMT1 HERC5 HERPUD2 HES1 HES4 HIF1A HIPK2 HIPK3 HIVEP1 HK3 HLA-C HLA-DMA HLA-DMB HLA-DPB1 HLA-DQA1 HLA-DQB1 HLA-DRA HLA-DRB1 HLA-DRB5 HM13 HMGB1 HMGN1 HMGN3 HMOX1 HNMT HNRNPDL HNRNPF HNRNPH2 HNRNPM HNRNPU HOOK3 HOPX HRH2 HSBP1 HSD17B11 HSH2D HSP90AA1 HSP90AB1 HSP90B1 HSPA5 HSPA6 HSPA8 HSPE1 HVCN1 HYCC2 ICAM1 ICAM2 ID1 ID2 IDI1 IDS IER3 IER3IP1 IER5 IER5L IFI27L2 IFI30 IFI35 IFI44 IFI44L IFI6 IFIH1 IFIT1 IFIT2 IFIT3 IFITM3 IFNAR1 IFNAR2 IFNG IFNGR2 IGFBP7 IGSF6 IKZF3 IL10RB IL12RB1 IL13RA1 IL17RA IL18 IL1A IL1B IL1RN IL2RB IL2RG IL32 IL5RA IL6R IL6ST IMP3 IMPA2 IMPDH1 INSIG1 IPMK IQGAP1 IQSEC1 IRAK3 IRF2BP2 IRF3 IRF7 IRF8 IRS2 ISCA1 ISG15 ITGA4 ITGAL ITGAX ITGB1 ITGB1BP1 ITGB7 ITK ITM2A ITM2B ITPK1 ITPRID2 ITSN2 JAK2 JAKMIP2 JAML JARID2 JDP2 JMJD1C JUNB JUP KCNA3 KCNE3 KCNJ2 KCTD12 KDM1B KDM4B KDM4C KDM6B KIAA0513 KIAA0930 KIF13A KIF21A KIF2A KLF10 KLF13 KLF3 KLF4 KLF6 KLF7 KLRC2 KLRC4 KLRD1 KLRF1 KLRG1 KLRK1 KMT2A KMT2C KRTCAP2 KTN1 KYNU LACTB LAG3 LAIR2 LAMP2 LAMTOR3 LAMTOR4 LAP3 LAPTM4A LAPTM5 LAT LAT2 LAX1 LBH LCK LCP2 LDHA LDLR LFNG LGALS2 LGALS3 LGALS9 LILRA1 LILRA2 LILRA5 LILRA6 LILRB1 LILRB2 LILRB3 LILRB4 LIME1 LIMK2 LIMS1 LITAF LLGL2 LMNB1 LMO2 LONRF1 LPAR2 LPCAT2 LRBA LRIF1 LRP1 LRRC25 LRRFIP1 LRRK2 LSM6 LSM8 LST1 LTA4H LTB LTBP4 LTBR LUZP1 LY6E LY86 LY96 LYAR LYL1 LYN LYPLA1 LYSMD3 LYST LYZ M6PR MACF1 MACROH2A1 MAF MAFB MAFG MAGED2 MAL MAML2 MAN2B1 MANBA MAP2K3 MAP3K1 MAP3K11 MAP3K2 MAP3K20 MAP3K5 MAP4K4 MAP4K5 MAPK14 MAPK6 MAPKAPK3 MAPRE2 MARCKS MARCKSL1 MATK MAZ MBD2 MBNL1 MBOAT7 MBP MCL1 MCOLN1 MCTP1 MCUB MDFIC MEAF6 MED10 MED13L MED21 MED30 MEF2A MEF2C MEFV MEGF9 METRNL MFSD1 MFSD12 MGRN1 MGST1 MGST3 MIB2 MICAL1 MICAL2 MID1IP1 MIF MIS18BP1 MKLN1 MLF1 MLKL MLLT6 MMP24OS MNDA MOB1A MOB4 MPC2 MPEG1 MPP1 MRPL10 MRPL11 MRPL34 MRPL9 MRPS26 MRPS9 MS4A4A MS4A6A MS4A7 MSRB1 MT-ATP6 MT-ATP8 MT-CO1 MT-CO2 MT-CO3 MT-CYB MT-ND1 MT-ND2 MT-ND3 MT-ND4 MT-ND4L MT-ND5 MTF1 MTFP1 MTHFD2 MTMR3 MTMR6 MUS81 MVP MX1 MX2 MXD1 MXD4 MXRA7 MYBL1 MYC MYD88 MYL12A MYL12B MYO15B MYO6 MYO9B MYOF MZT2B NAA20 NAAA NABP1 NACC2 NADK NAE1 NAGA NAGK NAIP NAMPT NAP1L1 NAP1L4 NAPA NAXE NBDY NBN NBPF14 NBPF19 NCALD NCAM1 NCF1 NCF2 NCF4 NCOA2 NCOA4 NCOR2 NCR3 NDUFA1 NDUFA12 NDUFB10 NDUFB2 NDUFB7 NDUFC2 NEDD8 NFAM1 NFAT5 NFATC2 NFATC3 NFE2 NFIL3 NFKB1 NFKB2 NFKBIA NFKBID NFKBIE NFKBIZ NGRN NHERF1 NIBAN1 NIN NINJ1 NKG7 NKIRAS2 NLRP1 NLRP3 NME3 NMI NMRK1 NOP53 NOP56 NOSIP NOTCH1 NOTCH2 NPC2 NPL NPRL2 NR4A1 NR4A2 NRBP1 NRGN NSMAF NSMCE3 NT5C2 NT5C3A NTMT1 NUCKS1 NUCLEOLIN NUDC NUDCD2 NUDT16 NUMB NUP214 NUP58 NXF1 NXT1 OAS1 OAS2 OAS3 OAT OAZ1 OAZ2 OCIAD2 ODC1 ODF2L OFD1 OGFRL1 OLR1 OPTN ORAI1 ORAI2 ORMDL1 OS9 OSBPL11 OSBPL2 OSCAR OST4 OSTC OTUD1 OTULIN OXSR1 P2RX1 P2RX4 P2RX7 P2RY13 P2RY8 PA2G4 PABPC1 PABPC4 PAG1 PAIP2 PAK1 PARK7 PARP14 PARP15 PARP8 PARP9 PARVG PATL2 PAXX PBDC1 PBRM1 PBXIP1 PCBP2 PCF11 PCM1 PCSK7 PDCD2 PDCD4 PDCD7 PDGFD PDIA3 PDIA6 PDLIM7 PDXK PEBP1 PECAM1 PELI1 PFKFB3 PFN1 PGD PGS1 PHACTR1 PHACTR2 PHAX PHF21A PHLDA2 PICALM PIK3AP1 PIK3CD PIK3R1 PILRA PIM1 PIM2 PIM3 PIP4K2A PIP4P2 PITHD1 PITPNA PITPNC1 PKM PKN2 PLAAT3 PLAAT4 PLAC8 PLAGL2 PLAUR PLBD1 PLCB2 PLEC PLEK PLEKHA1 PLEKHF1 PLEKHF2 PLEKHG3 PLEKHO1 PLEKHO2 PLIN3 PLK3 PLP2 PLSCR1 PLXDC2 PLXNB2 PLXNC1 PML PNPLA8 PNRC1 POLR1H POLR2K POLR3GL POP5 POU2F2 PPCDC PPDPF PPIA PPIB PPIF PPIL2 PPM1F PPP1R15A PPP1R15B PPP1R35 PPP1R9B PPP2R2B PPP2R5C PPP3CC PPT1 PRAM1 PRCP PRDM1 PRDX2 PRDX6 PRF1 PRKAA1 PRKACA PRKACB PRKCD PRKCH PRKCQ PRMT2 PRMT2IP PROK2 PRP4K PRR5 PRR5L PRSS23 PSAP PSEN1 PSMA7 PSMB6 PSMB8 PSMD6 PSME1 PTAFR PTCH1 PTEN PTGIR PTGS2 PTK2B PTMA PTMS PTP4A2 PTPN12 PTPN22 PTPN4 PTPN6 PTPN7 PTPRA PTPRE PTPRJ PTTG1 PTTG1IP PTX3 PURA PURB PYCARD PYGL PYHIN1 PYURF QKI QPCT R3HDM4 RAB10 RAB11FIP1 RAB1A RAB21 RAB24 RAB29 RAB31 RAB32 RAB3D RAB7A RAB9A RAC2 RAF1 RALB RALGAPA1 RALGPS2 RAN RANBP2 RAP1B RAP1GDS1 RAP2A RAPGEF2 RARA RASA3 RASAL3 RASGEF1B RASGRP1 RASGRP4 RASSF1 RASSF2 RASSF3 RBBP6 RBL2 RBM38 RBM47 RBM8A RBMX RBP7 RBPJ RCAN3 RCN2 RCOR1 REL RELT REX1BD RFC1 RGCC RGS16 RGS18 RGS19 RGS2 RGS9 RHOB RHOF RHOG RHOH RHOQ RIF1 RIGI RILPL2 RIN2 RIN3 RIPK2 RIPOR2 RNASE2 RNASE6 RNASET2 RNF113A RNF115 RNF125 RNF126 RNF13 RNF130 RNF144B RNF145 RNF149 RNF168 RNF19A RNF19B RNF24 RNMT RNPEPL1 RORA RP2 RPL10 RPL10A RPL14 RPL15 RPL17 RPL19 RPL22L1 RPL23A RPL24 RPL26 RPL27 RPL27A RPL3 RPL35 RPL36AL RPL41 RPL7A RPN1 RPS14 RPS15 RPS15A RPS18 RPS19 RPS21 RPS25 RPS27 RPS27A RPS29 RPS3 RPS4X RPS6KA5 RPS7 RPSA RRAS RRAS2 RRP12 RRP1B RRP36 RSAD2 RSBN1 RSL1D1 RTF1 RTN3 RUNX3 RXRA RYBP S100A11 S100A12 S100A4 S100A8 S100A9 S1PR1 S1PR4 S1PR5 SAMD3 SAMD4A SAMD4B SAMD8 SAMD9L SAMHD1 SAP18 SAR1A SAT1 SBDS SBF2 SBK1 SBNO2 SCARB2 SCIMP SCLT1 SCML4 SCO2 SCP2 SCPEP1 SDCBP SDF2L1 SDHA SEC14L1 SECTM1 SELENOK SELENOS SELENOW SELL SEM1 SEMA4A SEPTIN1 SEPTIN6 SEPTIN7 SERBP1 SERINC5 SERP1 SERPINA1 SERPINB1 SERPINB9 SERTAD1 SESN3 SESTD1 SET SETX SF3B6 SGK1 SH2B3 SH2D1A SH2D2A SH3BGRL3 SH3BP2 SHKBP1 SHOC2 SHTN1 SIDT1 SIDT2 SIGIRR SIGLEC1 SIGLEC10 SIGLEC14 SIPA1L1 SIRPA SIRPB1 SIT1 SKAP1 SKAP2 SKP1 SLA SLC11A1 SLC12A6 SLC12A9 SLC15A3 SLC16A1 SLC16A3 SLC16A6 SLC24A4 SLC25A37 SLC2A4RG SLC2A6 SLC31A2 SLC35B1 SLC38A1 SLC38A10 SLC39A10 SLC43A2 SLC4A7 SLC6A6 SLC75A1 SLC7A5 SLC7A7 SLC8A1 SLCO3A1 SLFN12L SLFN5 SMAD7 SMAP2 SMARCA5 SMCHD1 SMCO4 SMIM12 SNAI1 SNAP23 SNN SNRNP27 SNRPB SNRPD2 SNRPG SNRPN SNX10 SNX18 SNX2 SNX27 SOCS1 SOCS3 SOD1 SOD2 SORT1 SOS2 SOX4 SP1 SP110 SPAG7 SPAG9 SPART SPCS1 SPCS2 SPCS3 SPG21 SPI1 SPINT2 SPN SPOCK2 SPON2 SPOPL SPSB3 SPTAN1 SPTLC2 SQOR SRGAP2 SRGN SRI SRP14 SRP9 SRRM1 SRSF2 SRSF7 SRSF9 SS18L2 SSBP1 SSBP3 SSBP4 SSR2 SSR4 ST6GALNAC6 STAB1 STAT1 STAT2 STAT4 STAT5A STAT6 STEAP4 STK17A STK40 STOM STUB1 STX11 STX3 STX7 STXBP2 SUB1 SULF2 SULT1A1 SUMO1 SUMO2 SUN2 SVIL SWAP70 SYK SYNE1 SYNE2 SYNGR1 SYNGR2 SYNRG SYTL1 SYTL2 SYTL3 TAB2 TACC3 TALDO1 TAMALIN TANK TASL TBC1D1 TBC1D10C TBC1D19 TBC1D9 TBCA TBCC TBK1 TBL1X TBPL1 TBX21 TBXAS1 TC2N TCEA1 TCEAL3 TCF4 TCF7L2 TCIRG1 TDP2 TECPR1 TENT5A TENT5C TERF2IP TES TET2 TET3 TFDP2 TFEB TFEC TGFB1 TGFBI TGFBR3 THAP2 THEM4 THEMIS THEMIS2 TIAM1 TIGIT TIMP1 TIMP2 TJP2 TKT TLE3 TLE5 TLR1 TLR2 TLR4 TLR6 TLR8 TMA7 TMED9 TMEM109 TMEM120B TMEM123 TMEM127 TMEM131L TMEM14C TMEM154 TMEM165 TMEM170B TMEM176B TMEM258 TMEM263 TMEM273 TMEM35B TMEM88 TMSB4X TMT1A TMUB2 TNF TNFAIP2 TNFAIP3 TNFAIP6 TNFRSF1A TNFSF10 TNFSF13 TNFSF13B TNFSF9 TNIK TNIP1 TNRC18 TNRC6C TOB1 TOM1 TOMM5 TOMM7 TP53INP1 TPD52L2 TPP1 TPRG1 TPST2 TRAF3IP3 TRAPPC10 TRAPPC4 TRAPPC5 TREM1 TRIB1 TRIM22 TRIM25 TRIM38 TRIM8 TRIR TRMT112 TSC22D3 TSEN34 TSEN54 TSPAN14 TSPAN2 TSPAN32 TSPAN5 TTC38 TTC7A TTYH3 TUBA4A TUBB2A TUBB4B TUG1 TUT4 TUT7 TXK TYMP TYROBP UBA1 UBB UBC UBE2D1 UBE2D3 UBE2F UBE2J1 UBE2L3 UBE2L6 UBE2R2 UBE2S UBE2V1 UBL5 UBR4 UBXN11 UCHL5 UFC1 ULK1 UNC119 UNC93B1 URI1 USP10 USP15 USP18 USP28 USP3 USP32 USP4 VAMP2 VASP VAV3 VCAN VEGFA VIM VMP1 VNN2 VPS13A VPS35 VPS37B VPS4B VSIR WARS1 WASHC4 WDFY2 WDFY3 WDR26 WDR54 WSB1 WTAP XAF1 XCL2 XIAP XPA XPO6 YBX3 YPEL1 YPEL2 YTHDF3 YWHAE YWHAQ ZAP70 ZBED11 ZBTB1 ZBTB44 ZC3H6 ZC3H8 ZFAND5 ZFC3H1 ZFHX3 ZFP36 ZFP36L2 ZFYVE16 ZMIZ1 ZMYND11 ZNF106 ZNF207 ZNF267 ZNF276 ZNF331 ZNF385A ZNF428 ZNF467 ZNF516 ZNF600 ZNF683 ZNF737 ZNF827 ZNF830 ZNF831 ZNFX1 ZSWIM6 ZYX
Column: pnas.2221007120.sd02.xlsx-Terminal_effector_CD8-gene
Caption: Dataset S02 (XLSX)  Click here for additional data file

Genes (1807): A1BG AAK1 ABCA1 ABHD5 ABI1 ABI3 ABLIM1 ABTB1 ACAP1 ACAP2 ACOT9 ACOX1 ACSL1 ACSL4 ACTB ACTN1 ACTN4 ACTR2 ACTR3 ADA2 ADAM10 ADAM17 ADAM8 ADAP1 ADAP2 ADAR ADCY7 ADGRE2 ADGRE5 ADISSP ADM ADPGK ADRB2 AFF1 AFF4 AFG3L2 AFTPH AGFG1 AGO1 AGO4 AGTPBP1 AGTRAP AHI1 AHR AIF1 AKIRIN2 ALDH2 ALDH3B1 ALG13 ALKBH7 ALOX5 ALPK1 AMD1 AMPD2 ANAPC16 ANKRD13A ANKRD28 ANKRD36C ANP32A ANP32B ANPEP ANXA1 ANXA2 ANXA2R ANXA4 ANXA5 AOAH AP1S2 AP2A1 AP2S1 AP3B1 AP3M2 AP5B1 APAF1 APBA2 APLP2 APOBEC3A APOBR APOL2 APRT AQP3 AQP9 ARAP1 ARGLU1 ARHGAP15 ARHGAP25 ARHGAP26 ARHGAP27 ARHGAP30 ARHGAP5 ARHGDIA ARHGDIB ARHGEF2 ARHGEF40 ARID1A ARID3A ARID5B ARL4A ARL4C ARL5B ARL8A ARL8B ARPC1B ARPC2 ARPC3 ARPC4 ARPC5 ARRB1 ARRB2 ASAH1 ASAP1 ASF1A ASGR1 ATF3 ATF6 ATG16L2 ATG3 ATG7 ATM ATOSB ATOX1 ATP11A ATP13A3 ATP2B1 ATP5IF1 ATP5MG ATP5PO ATP6AP1 ATP6V0A1 ATP6V0B ATP6V0C ATP6V0D1 ATP6V0E2 ATP6V1A ATP6V1B2 ATP6V1C1 ATP6V1F ATP8A1 AZI2 AZIN1 B4GALT5 BACH1 BAG6 BASP1 BAZ1A BAZ2A BAZ2B BCAS4 BCL11A BCL11B BCL2 BCL2A1 BCL3 BCL6 BCL9L BEST1 BEX2 BEX3 BEX4 BHLHE40 BICD2 BICDL1 BID BIN1 BLOC1S1 BLOC1S4 BLOC1S6 BLTP1 BLVRA BLVRB BMP2K BNIP2 BNIP3L BOD1L1 BRD4 BRD9 BRI3 BRIX1 BST1 BST2 BTF3 BTG1 BTG2 BTK BTN2A2 C11orf21 C12orf57 C16orf54 C19orf38 C19orf53 C1QBP C1orf162 C1orf21 C3AR1 C5AR1 C9orf72 CA5B CALHM6 CALM1 CALM2 CAMK1 CAMK1D CAMK4 CAMKK2 CAP1 CAPG CAPN2 CAPNS1 CAPZA1 CAPZA2 CARD16 CASP1 CASP4 CAST CAT CBX5 CCDC50 CCDC57 CCDC59 CCDC66 CCDC88A CCL20 CCL3 CCL3L1 CCL4 CCL4L2 CCL5 CCND2 CCNL1 CCNY CCPG1 CCR1 CCR7 CCRL2 CCSER2 CD14 CD163 CD164 CD2 CD27 CD28 CD300A CD300E CD300LF CD302 CD33 CD36 CD3D CD3E CD3G CD4 CD5 CD52 CD53 CD58 CD6 CD63 CD68 CD69 CD7 CD74 CD79B CD83 CD84 CD86 CD8A CD8B CD93 CD96 CDA CDC14A CDC42 CDC42EP2 CDC42EP3 CDC42SE2 CDC50A CDK19 CDKN1A CDKN1B CDKN1C CDR2 CEBPA CEBPB CEBPD CEBPZ CELF1 CELF2 CENPC CEP170 CEP63 CERT1 CFAP20 CFAP36 CFD CFLAR CFP CHMP2A CHMP4B CHMP5 CHP1 CHST15 CIITA CIMAP1B CKAP4 CKLF CLDND1 CLEC12A CLEC2D CLEC4A CLEC4E CLEC7A CLIC1 CLIC4 CLIP1 CLN8 CLTA CLTC CMIP CMPK2 CMTM6 CNOT6L CNPY3 COLGALT1 COMMD6 CORO1A CORO1C COTL1 COX6C COX7A2L COX7C COXFA4 COXFA4L3 CPD CPEB2 CPEB4 CPNE1 CPPED1 CPQ CPVL CR1 CREB5 CREBBP CREG1 CREM CRIP1 CRK CRTAP CRYBG1 CSF1R CSF2RA CSF2RB CSF3R CSGALNACT2 CSK CSNK1A1 CSRNP1 CST3 CSTA CSTB CTBP2 CTBS CTNNA1 CTNNB1 CTSB CTSC CTSD CTSH CTSL CTSS CTSZ CUTA CUX1 CWF19L2 CX3CR1 CXCL16 CXCL2 CXCL3 CXCL8 CXCR2 CXCR3 CXCR4 CXXC5 CYB5D1 CYB5R4 CYBA CYBB CYCS CYP1B1 CYRIA CYRIB CYSLTR1 CYTH4 CYTIP DAD1 DAPK1 DAPP1 DAZAP2 DBNL DDAH2 DDT DDX18 DDX24 DDX60L DEF8 DENND10 DENND2D DENND3 DENND5A DGKA DGLUCY DHX36 DIAPH1 DICER1 DMXL2 DNAAF1 DNAJB9 DNAJC5 DOCK10 DOCK2 DOCK5 DOCK8 DOK2 DOK3 DOT1L DPEP2 DPYD DPYSL2 DRAM1 DSE DTX3L DUSP1 DUSP16 DUSP22 DUSP3 DUSP4 DUSP6 DUT DYNC1LI1 DYRK2 DYSF E2F3 EAF1 EAF2 EBPL EDF1 EEF1A1 EEF1B2 EEF1D EEF1G EEF2 EEIG1 EFHD2 EGR1 EGR3 EHBP1L1 EHD1 EIF2A EIF2AK2 EIF3D EIF3E EIF3F EIF3G EIF3H EIF3K EIF3L EIF4EBP2 EIF4G1 ELF2 ELL EMILIN2 EML4 EMP3 ENTPD1 EP300 EPB41L3 EPN1 EPS15 EPSTI1 ERBIN EREG ERGIC1 ERP44 ETF1 ETS1 ETS2 ETV6 EVI2B EVI5 EVL EXOC1 EZR FAM107B FAM110A FAM120A FAM162A FAM177A1 FAM53C FAM8A1 FAM91A1 FAR1 FAU FBXL5 FBXO32 FBXW7 FCER1G FCGR1A FCGR2A FCGR3A FCGR3B FCGRT FCHO2 FCMR FCN1 FEM1C FERMT3 FES FFAR2 FGD2 FGD4 FGFBP2 FGL2 FGR FKBP15 FKBP1A FLI1 FLII FLNA FLOT2 FLT3LG FMNL1 FMR1 FNDC3B FNIP1 FOLR3 FOS FOSB FOSL2 FOXO3 FOXP1 FPR1 FPR2 FRY FTH1 FTL FUS FXYD2 FXYD5 FXYD7 FYN G0S2 G3BP2 G6PD GAA GAB2 GABARAP GADD45A GADD45B GADD45GIP1 GAK GAPDH GAPT GAS7 GASK1B GATA3 GBP1 GBP2 GCA GCC2 GCH1 GCSAM GDI2 GIMAP1 GIMAP5 GIMAP7 GK GLIPR2 GLRX GLT1D1 GLUL GMIP GNAI2 GNAI3 GNAQ GNB1 GNB2 GNB4 GNG10 GNG5 GNLY GNS GPBAR1 GPCPD1 GPR171 GPR174 GPR183 GPR84 GRAP2 GRB2 GRINA GRK2 GRK3 GRN GSAP GSK3B GSN GSPT1 GSTK1 GSTO1 GSTP1 GTF2B GTF2I GTF3A GUK1 GYPC GZMB GZMH GZMK GZMM H1-3 H3-3A H3-3B H4C3 HACD4 HAUS3 HCAR2 HCAR3 HCK HCLS1 HCST HDAC9 HDLBP HEBP2 HELB HELZ2 HERC5 HES1 HES4 HEXB HGS HHEX HIF1A HINT1 HIPK3 HIVEP1 HK3 HLA-A HLA-B HLA-C HLA-DMA HLA-DMB HLA-DPA1 HLA-DPB1 HLA-DQA1 HLA-DQA2 HLA-DQB1 HLA-DRA HLA-DRB1 HLA-DRB5 HMGCS1 HMGN1 HMOX1 HNMT HNRNPA1 HNRNPA2B1 HNRNPA3 HNRNPUL1 HOOK3 HRH2 HSBP1 HSH2D HSP90AB1 HSPA1A HSPA1B HSPA6 HSPA8 HVCN1 HYCC2 ICAM1 ICOS ID2 ID3 IDS IER2 IER3 IER5 IFI16 IFI30 IFI35 IFI44 IFI44L IFI6 IFIH1 IFIT1 IFIT2 IFIT3 IFITM2 IFITM3 IFNAR1 IFNAR2 IFNGR1 IFNGR2 IGF2R IGFBP7 IGSF6 IL10RB IL13RA1 IL15 IL17RA IL18 IL1A IL1B IL1RN IL32 IL6R IL7R ILK IMP3 IMPDH1 INPP4B INPP5D INSIG1 IPMK IQGAP1 IQGAP2 IQSEC1 IRAG2 IRAK1 IRAK3 IRF1 IRF7 IRF8 ISCA1 ISG15 ITCH ITGA5 ITGA6 ITGAL ITGAM ITGAX ITGB1 ITGB2 ITGB7 ITK ITM2A ITPK1 ITPR2 ITPRID2 ITPRIP ITPRIPL2 ITSN2 JAK2 JAML JARID2 JDP2 JPT1 JUN KCNE3 KCNJ2 KCTD12 KDM1B KDM4B KDM6B KDM7A KIAA0319L KIAA0513 KIAA0930 KIDINS220 KIF13A KIF1B KIF2A KLF10 KLF2 KLF4 KLF7 KLHL18 KLRC4 KLRD1 KLRK1 KMT2A KMT2C KPNB1 KRR1 KRT10 KRTCAP2 KYNU LACTB LAIR1 LAMP2 LAMTOR1 LAMTOR2 LAMTOR3 LAMTOR4 LAP3 LAPTM4A LAPTM5 LARP4B LASP1 LAT LAT2 LBH LCK LCOR LCP1 LCP2 LDHA LDHB LDLR LDLRAP1 LEF1 LEPROT LEPROTL1 LFNG LGALS1 LGALS2 LGALS3 LGALS9 LILRA1 LILRA2 LILRA5 LILRA6 LILRB1 LILRB2 LILRB3 LILRB4 LIME1 LIMK2 LIMS1 LMNA LMNB1 LMO2 LMO4 LONRF1 LPCAT1 LPCAT2 LPGAT1 LRBA LRP1 LRRC25 LRRC8C LRRFIP1 LRRFIP2 LRRK2 LSP1 LST1 LTA4H LTB LTBR LUC7L3 LY6E LY86 LY96 LYAR LYL1 LYN LYST LYZ MACROH2A1 MAFB MAFF MAFG MAL MAN1A1 MAN2B1 MANBA MAP1LC3B MAP2K3 MAP3K1 MAP3K11 MAP3K2 MAP3K20 MAP3K3 MAP3K5 MAP3K8 MAP4K4 MAP9 MAPK1 MAPK14 MAPK6 MAPKAPK2 MAPKAPK3 MARCKS MARK2 MAST3 MBD2 MBD6 MBOAT7 MCL1 MCOLN1 MCTP1 MCTP2 MCUB MDM2 ME2 MED10 MED13L MEF2A MEF2C MEFV MEGF9 METRNL MFSD1 MGAT1 MGAT4A MGRN1 MGST1 MICAL1 MICAL2 MICU1 MID1IP1 MIDN MIF MIS18BP1 MKLN1 MKNK1 MKNK2 MLF1 MLKL MLLT3 MMP24OS MNDA MNT MOB1A MOB3A MON1B MOSPD2 MPC2 MPEG1 MPHOSPH8 MPP1 MPRIP MRPL18 MRPL57 MRPS31 MS4A4A MS4A6A MS4A7 MSN MSRB1 MT-ATP6 MT-CYB MT-ND3 MT-ND4 MT-ND4L MT-ND6 MT2A MTERF4 MTF1 MTFP1 MTMR10 MTMR6 MTPN MTSS1 MVP MX1 MX2 MXD1 MYD88 MYL6 MYO1F MYO1G MYO9B MYOF MZT2A MZT2B N4BP1 NAA16 NAA50 NAAA NABP1 NACA NACC2 NADK NAGA NAGK NAIP NAMPT NAP1L4 NAPA NASP NBDY NBEAL2 NBN NBPF14 NBPF19 NCBP2 NCF1 NCF2 NCF4 NCK2 NCKAP1L NCOA1 NCOA2 NCOA4 NCOR2 NCSTN NDFIP1 NDUFAF8 NDUFS5 NDUFV2 NEDD9 NELL2 NFAM1 NFE2 NFE2L2 NFIL3 NFKB2 NFKBIA NFKBID NFKBIE NFKBIZ NHSL2 NIBAN1 NIN NINJ1 NLRP3 NMI NOP10 NOP53 NOSIP NOTCH1 NOTCH2 NPC2 NPDC1 NPL NPM1 NPTN NQO2 NR4A1 NRGN NSA2 NSD3 NSMCE3 NT5C2 NT5C3A NUCB2 NUCKS1 NUCLEOLIN NUDT16 NUMB NUP214 NXF1 OAS1 OAS2 OAS3 OASL OAZ1 OAZ2 OCIAD2 ODC1 ODF2L OGFRL1 OGT OLR1 OPTN ORMDL1 OS9 OSBPL11 OSBPL8 OSCAR OSM OST4 OSTF1 OTUD1 OXNAD1 OXSR1 P2RX1 P2RX4 P2RX7 P2RY10 P2RY13 PABPC1 PACSIN2 PAK1 PARP12 PARP14 PARP4 PARP9 PARVG PASK PATJ PBRM1 PBX4 PBXIP1 PCBP1 PCED1B PCM1 PCSK1N PCYT1A PDCD4 PDE3B PDE4D PDE7A PDLIM5 PDLIM7 PEA15 PEBP1 PECAM1 PELI1 PELI2 PFDN5 PFKFB3 PGD PGLS PHACTR1 PHC2 PHF1 PHF11 PHF14 PHF20 PHF21A PHIP PHLDA2 PIAS1 PICALM PIK3AP1 PIK3IP1 PIK3R1 PILRA PIM3 PITPNA PITPNC1 PKM PKN1 PKN2 PLAAT4 PLAGL2 PLAUR PLBD1 PLCB2 PLCG1 PLEC PLEK PLEKHB2 PLEKHF2 PLEKHO1 PLEKHO2 PLIN2 PLIN3 PLSCR1 PLXDC2 PLXNB2 PLXNC1 PMAIP1 PML PNPLA8 PNRC1 POLR1D POLR2K POMP POU2F1 POU2F2 PPA1 PPCDC PPDPF PPHLN1 PPIF PPIG PPIL4 PPIP5K2 PPM1F PPP1R12C PPP1R15A PPP1R15B PPP1R18 PPP1R2 PPP1R9B PPP2R5C PPP3CA PPP4C PPT1 PRAM1 PRCP PRDM1 PRDX2 PRDX6 PRELID1 PREX1 PRKACA PRKACB PRKAR1A PRKCA PRKCB PRKCD PRKCH PRMT2 PRMT2IP PRMT9 PROK2 PRP4K PRR13 PSAP PSEN1 PSIP1 PSMA4 PSMA6 PSMB10 PSMB9 PSMC1 PSMD4 PSME4 PSTPIP2 PTAFR PTBP3 PTEN PTGER4 PTGS2 PTK2B PTMA PTP4A2 PTPN12 PTPN18 PTPN4 PTPN6 PTPRC PTPRE PTPRJ PTTG1IP PTX3 PURB PXK PYCARD PYGL QKI QPCT RAB10 RAB11FIP1 RAB1A RAB1B RAB24 RAB31 RAB32 RAB3D RAB5A RAB5C RAB5IF RAB7A RAB8A RAB8B RABGAP1L RAC1 RACK1 RAF1 RALB RALGAPA1 RALGAPA2 RALGPS2 RAN RAP1B RAP1GAP2 RAP2C RAPGEF2 RAPGEF6 RARA RASGEF1B RASGRP1 RASGRP4 RASSF2 RASSF3 RASSF4 RASSF5 RB1CC1 RBCK1 RBIS RBM38 RBM47 RBMX RBP7 RBPJ RC3H1 RCAN3 RCOR1 REEP5 RELT REX1BD RGCC RGL2 RGS1 RGS10 RGS18 RGS19 RGS2 RHBDF2 RHOA RHOB RHOC RHOG RHOH RHOQ RHOT1 RIC3 RIGI RILPL2 RIN2 RIN3 RIOK3 RIPK2 RIPOR2 RNASE2 RNASE6 RNASEK RNASET2 RNF125 RNF13 RNF130 RNF141 RNF144B RNF149 RNF169 RNF19B RNF213 RNF216 RNF24 RNMT ROCK1 RORA RP2 RPL10 RPL10A RPL11 RPL12 RPL13 RPL13A RPL14 RPL15 RPL17 RPL18 RPL18A RPL19 RPL21 RPL22 RPL22L1 RPL23 RPL23A RPL24 RPL26 RPL27 RPL27A RPL28 RPL29 RPL3 RPL30 RPL31 RPL32 RPL34 RPL35 RPL35A RPL36 RPL36A RPL36AL RPL37 RPL37A RPL38 RPL39 RPL4 RPL41 RPL5 RPL6 RPL7A RPL8 RPL9 RPLP0 RPLP1 RPLP2 RPN1 RPS10 RPS12 RPS13 RPS14 RPS15 RPS15A RPS16 RPS18 RPS19 RPS2 RPS20 RPS21 RPS23 RPS24 RPS25 RPS26 RPS27 RPS27A RPS28 RPS29 RPS3 RPS3A RPS4X RPS5 RPS6 RPS6KA1 RPS7 RPS8 RPS9 RPSA RRAGC RRAS RRBP1 RRP12 RSAD2 RSBN1 RSL1D1 RSL24D1 RTN3 RTN4 RUNX3 RWDD1 RXRA RYBP S100A11 S100A12 S100A4 S100A6 S100A8 S100A9 S1PR1 SAMD4A SAMD4B SAMD8 SAMD9 SAMD9L SAMHD1 SARAF SASH3 SAT1 SATB1 SBDS SBF2 SC5D SCAF11 SCARB2 SCIMP SCLT1 SCML4 SCO2 SCPEP1 SDCBP SEC14L1 SEC62 SECTM1 SELENOK SELENOM SELPLG SEMA4A SEPTIN1 SEPTIN6 SERBP1 SERINC5 SERPINA1 SERPINB1 SERPINB6 SERPINB8 SERPINB9 SESN3 SESTD1 SETX SF1 SFXN1 SGK1 SH2B3 SH2D1A SH2D3C SH3BGRL SH3BGRL3 SH3BP2 SH3GLB1 SH3KBP1 SH3YL1 SHISA5 SHKBP1 SHOC2 SHTN1 SIGLEC1 SIGLEC10 SIGLEC14 SIPA1L1 SIRPA SIRPB1 SIT1 SIVA1 SKAP1 SKAP2 SKP1 SLA SLAMF7 SLC11A1 SLC12A9 SLC15A3 SLC15A4 SLC16A3 SLC16A6 SLC20A1 SLC24A4 SLC25A37 SLC25A5 SLC2A4RG SLC2A6 SLC31A2 SLC38A1 SLC43A2 SLC43A3 SLC4A7 SLC6A6 SLC71A2 SLC7A6 SLC7A7 SLC8A1 SLCO3A1 SLU7 SMAD7 SMAP2 SMCHD1 SMCO4 SMDT1 SMIM14 SNAI1 SNAP23 SNN SNRPD2 SNRPF SNRPN SNU13 SNX10 SNX13 SNX18 SNX2 SNX27 SOCS1 SOD1 SOD2 SORT1 SOS2 SOX4 SP1 SP100 SP110 SPAG9 SPATS2L SPCS1 SPECC1 SPEN SPG11 SPG21 SPI1 SPOCK2 SPOPL SPPL2A SPRY1 SPTAN1 SPTBN1 SPTLC2 SQOR SQSTM1 SRA1 SRGAP2 SRGN SRP14 SRSF7 SRSF8 SSBP1 SSH2 SSR2 ST13 ST8SIA4 STAB1 STAT1 STAT2 STAT4 STAT6 STEAP4 STK10 STK17A STK40 STMN3 STMP1 STX11 STX3 STX4 STX7 STXBP2 SULF2 SULT1A1 SUPT3H SUPT4H1 SUSD3 SUSD6 SVIL SVIP SWAP70 SYK SYNE2 SYNGR2 SZRD1 TACC1 TAF1D TALDO1 TANK TAOK1 TAOK3 TARS3 TASL TBC1D1 TBCA TBCC TBK1 TBL1X TBXAS1 TC2N TCF4 TCF7 TCF7L2 TCIRG1 TECR TENT5A TENT5C TESC TESPA1 TET2 TET3 TFE3 TFEB TFEC TGFBI TGOLN2 THAP7 THEM4 THEMIS THEMIS2 THOC3 TIGIT TIMM8B TIMP1 TIMP2 TJP2 TKT TLE3 TLE5 TLN1 TLR1 TLR2 TLR4 TLR6 TLR8 TMA7 TMC8 TMED5 TMEM131 TMEM14B TMEM154 TMEM167A TMEM170B TMEM176B TMEM205 TMEM238 TMEM243 TMEM33 TMEM88 TMT1A TNF TNFAIP2 TNFAIP6 TNFRSF1A TNFRSF1B TNFSF10 TNFSF13 TNFSF13B TNFSF14 TNIP1 TNK2 TNRC18 TOB1 TOM1 TOMM20 TOMM5 TOMM7 TPD52L2 TPM3 TPM4 TPP1 TPT1 TRABD2A TRADD TRAPPC2B TRAPPC5 TRAT1 TREM1 TRIB1 TRIM22 TRIM25 TRIM38 TRIM56 TRIM8 TRIOBP TRIP12 TRMT10C TSC22D2 TSC22D3 TSPO TSPYL1 TSPYL2 TSTD1 TTC3 TTC39C TTC7A TTYH3 TUBA4A TUBB2A TUT4 TUT7 TXK TXNIP TYK2 TYMP TYROBP UBA1 UBA52 UBAP1 UBB UBE2D1 UBE2D2 UBE2D3 UBE2J1 UBE2L6 UBE2R2 UBE2S UBE2Z UBN1 UBR2 UCP2 UFC1 ULK1 UNC119 UNC93B1 UPP1 UQCRB UQCRC1 URI1 USP15 USP32 USP4 UTRN UXT VAMP3 VASP VAV1 VCAN VCL VEGFA VEGFB VMP1 VNN2 VPS8 VSIR WARS1 WAS WASF2 WASHC2C WASHC4 WDFY1 WDFY2 WDFY3 WDR1 WDR11 WDR54 WSB1 WTAP WWP2 XAF1 YIPF3 YPEL5 YTHDF3 ZAP70 ZBP1 ZBTB25 ZBTB43 ZBTB7A ZBTB7B ZC3H12A ZC3H12D ZCCHC2 ZDBF2 ZDHHC20 ZDHHC7 ZEB2 ZFAND5 ZFC3H1 ZFHX3 ZFP36 ZFP36L1 ZFP36L2 ZFYVE16 ZMIZ1 ZNF101 ZNF106 ZNF207 ZNF267 ZNF281 ZNF316 ZNF331 ZNF385A ZNF428 ZNF467 ZNF516 ZNF831 ZNFX1 ZNHIT1 ZSWIM6 ZYX
Column: pnas.2221007120.sd02.xlsx-central_memory_CD8-gene
Caption: Dataset S02 (XLSX)  Click here for additional data file

Paper: PMC10293805 (part 12 of 24)
